Paper: PMC12284686
Source: Rummagene, which extracts columns of genes from supplementary tables. Genes are given as human symbols even where the study used another organism, and not in the table's order.

Column: main.nxml-Table-Gene
Genes (7): CRP, GAPDH, IL6R, SERPINE1, TNFRSF1A, TNFRSF1B, VWF
